Gene lists read by software from the paper's tables and supplementary files (Rummagene). Names were converted to human gene symbols, whatever the organism studied; row order is not kept.

Genes (9): CBS, ERG, L3MBTL3, MAZ, MTHFR, MYC, SHMT1, SLC19A1, TET2
Column: v1.xml-Table_1-Gene_name

Paper: PMC5492960
